Gene lists read by software from the paper's tables and supplementary files (Rummagene). Names were converted to human gene symbols, whatever the organism studied; row order is not kept.

Genes (53): GSTM4 GGTLC2 IDH1 SLC1A2 GSTZ1 GSTM5 HAGH GGT1 NAT8 GCLC SOD1 GSTM1 GSTP1 GSTA2 HPGDS MMACHC ARL6IP5 GGTLC1 GSTT2 GSTO1 OPLAH ETHE1 DPEP1 GGT5 SLC7A11 GSTM3 GLO1 GGT7 GSTA3 GPX4 GSR SLC1A1 NFE2L2 GSTT4 GSS GPX1 CHAC2 GSTA4 GSTM2 CHAC1 GGT6 GSTK1 PARK7 SOD2 G6PD GCLM GSTA1 GSTO2 GSTT1 MGST2 GSTA5 GLRX2 CTNS
Column: aging-16-205881-s002.xlsx-Expression_survival-symbol

Genes (28): G6PD SOD2 GSR HAGH ETHE1 MGST2 GCLC GPX1 NFE2L2 DPEP1 MMACHC CHAC1 GGT5 GSS GCLM GSTO2 GSTM4 SLC1A1 GSTM5 GLRX2 OPLAH GSTA4 SOD1 GGT1 GSTK1 IDH1 SLC1A2 CTNS
Column: aging-16-205881-s004.xlsx-algorithm_features-Supplementary_Table_3_Genes_selected_by_three_machine_learning_algorithms

Paper: PMC11210255
